Paper: PMC12824147
Source: Rummagene, which extracts columns of genes from supplementary tables. Genes are given as human symbols even where the study used another organism, and not in the table's order.

Column: 41467_2025_67502_MOESM1_ESM.pdf-2-METTL3; 41467_2025_67502_MOESM1_ESM.pdf-2-METTL3_1
Genes (5): ALKBH5, WTAP, METTL14, FTO, IGF2BP1

Column: 41467_2025_67502_MOESM1_ESM.pdf-13-Unnamed_11
Genes (8): YTHDF2, YTHDC1, GAPDH, ALKBH5, METTL3, YTHDC2, YTHDF1, YTHDF3

Column: 41467_2025_67502_MOESM3_ESM.xlsx-Sheet1-AmpliSeq_for_Illumina_Cancer_HotSpot_Panel_HOT_SPOT_EXONS
Genes (50): JAK3, BRAF, HNF1A, PTEN, KIT, PIK3CA, AKT1, ABL1, CDH1, SMAD4, EZH2, NOTCH1, VHL, ERBB2, SMO, EGFR, FBXW7, GNAQ, IDH2, TP53, FGFR3, KDR, HRAS, KRAS, GNA11, APC, MLH1, ERBB4, CTNNB1, CSF1R, PDGFRA, GNAS, RB1, RET, SRC, MET, IDH1, ATM, CDKN2A, NPM1, ALK, STK11, FGFR2, PTPN11, FGFR1, MPL, SMARCB1, FLT3, JAK2, NRAS
